Paper: PMC13680930
Source: Rummagene, which extracts columns of genes from supplementary tables. Genes are given as human symbols even where the study used another organism, and not in the table's order.

Column: medi-105-e50908-s002.docx-0-Gene_name
Genes (11): IL1B NLRP1 CASP3 ELANE PRKACA IL18 TIRAP IL6 CASP8 TNF PLCG1

Column: medi-105-e50908-s004.docx-0-id
Genes (380): EPPK1 ICAM2 ANK2 NUDT2 TGFBR2 FABP2 B4GALT1 SPINK5 CLASP1 OSM BLNK SLAMF8 MMP12 PDGFRB GGT1 SERPINB8 ADGRE1 EDDM3B CASP3 CLEC2L CNPY4 C1QA CST3 CD109 CIT CD5 CD33 SLC51B FCRL3 IL12RB2 HLA-A IL18 PLXNB2 TACC3 PRAP1 KIR2DL3 BPIFA2 RAB44 FBLN2 GPR15LG VIT STX7 EFNB2 CALCB IL17D SPINT3 RNF149 LCN15 TFF3 KLK1 ACP1 LXN HMBS VAMP8 SPOCK1 NID2 CD200R1 SLIT2 HPGDS SIGLEC1 MICB AGER LGALS1 MATN2 HLA-E C3 PDCD1LG2 IL33R NHLRC3 LPO GPA33 LAYN TRIM25 CWC15 TMPRSS15 SFTPA2 EFNA1 LILRB4 GZMA HADH GASK1A IL18RAP PAMR1 GALNT3 A1BG CEACAM21 UPB1 KIRREL2 MMUT CD207 CXCL5 CELA2A CAPG CDH5 CLSTN2 BTN3A2 LRP1 TNFRSF13B TEX101 CSNK1D TMPRSS11D GRP DTX3 CFH IGF1R MATN3 SPARCL1 FCN2 CBLIF KCTD5 ITGB2 DEFB4A GMPR2 SHMT1 F2 ITGAV MPI IL6R TNFSF13 CELA3A PXN ITGAM NOTCH2 LRP11 TSPAN7 CDH17 CD5L CD38 NRCAM CXCL3 CD1C TEK GZMB YOD1 LY96 TLR3 MCEMP1 TDP1 SCARF1 HSDL2 ICAM1 ANXA11 ASAH2 TGFB1 HAO1 ART3 PDIA5 TNFRSF9 SETMAR GSN PLA2G1B IL6 CD7 MDGA1 REG4 APEX1 DYNLT1 WFIKKN1 AHNAK PLA2G2A YAP1 DYNLT3 TSC1 RRM2 IL19 DRAXIN HEPH GP1BB CTSO IL5RA MST1 NT5C LILRA6 CLEC11A RTN4R LTA4H CNTN1 SDHB CA12 AGRP STX8 CTRC GDNF IL4R SUSD5 MYOC TGOLN2 MBL2 FGFBP2 SSC4D MTUS1 CSF2RB APOBR LAIR2 ZNRF4 CD300LG BCL2L15 PLA2G7 SCLY IFNL1 PER3 DNM3 HBZ CCL15 PBLD ECHS1 SPON1 C2 SERPINF2 CLIP2 DEFA1 DBI DAPK2 ALPI IL17RB KLRD1 DDR1 EPCAM GABARAP PON2 MELTF CD86 DCBLD2 SMPD1 RARRES2 BRSK2 PGA4 PTPRM ADAMTSL5 LHPP AMBP AIF1L GFAP MUC16 GPNMB ADAM15 CPVL CFHR5 DYNC1H1 KLRF1 CASP10 NELL1 DLK1 BST2 TNFSF10 SFTPD SCRIB CCNE1 ADAM9 MSMB CCL20 ATRN IL1RN RNASEH2A PLG POMC RWDD1 CCL24 CFHR4 SWAP70 TMEM25 RNASET2 BTN2A1 CA6 CXADR SFRP1 TPSD1 CLGN CARHSP1 IL16 CNTN4 MMP3 TBCC TNFRSF4 GSTM4 MCAM KLK15 WNT9A GAST DUSP3 RARRES1 LRRC37A2 TP53BP1 FLT4 FOLR2 CNDP1 KLB SHD TRIM21 SYT1 LAMP3 SCARB2 B2M B3GNT7 GP1BA ARSB CD302 GGACT RP2 CILP NOS2 SGSH IL1RAP FKBPL EGFL7 LRRN1 CCDC50 CDSN CD4 GYS1 BMPER TNFRSF19 MIA SKAP1 PRSS53 GSTT2B IFIT3 PDCD6 CD40 LYVE1 IGF2R MCTS1 PPP3R1 CCL11 MANSC4 FGFR4 PMM2 AKR7L PROS1 FAP PROK1 CLEC4D SPINT1 FLT3LG CPM APOE SSC5D TGM2 HSD11B1 SSNA1 ADA2 CDH6 CABP2 CD74 PCSK7 SERPINA5 CPOX ASS1 XCL1 CXCL6 C5 MAP4K5 CCL19 HLA-DRA BOC IL1A EFCAB14 FN1 SMAD5 SIT1 CRTAP ATP6V1G2 KEL PSG1 ANGPTL1 VCAN CCS IDUA CDH3 SEZ6L2 KLK3 ESR1 FRZB LTB CAPS CD8A ICAM3 CD55 KDR IL15

Column: medi-105-e50908-s005.docx-0-UKB-PPP_pQTL
Genes (161): CTRC CPVL DEFB4A IGF1R CD40 NHLRC3 ADGRE1 TNFRSF4 WFIKKN1 TNFRSF19 DLK1 IL19 CASP10 HBZ IL6 SPARCL1 GSTT2B C5 DYNC1H1 NRCAM CD5L KDR MICB EFNA1 GZMA CD4 WNT9A TLR3 GRP GYS1 IL15 TSPAN7 GGACT FRZB LTB CCNE1 SLAMF8 CXCL3 FCRL3 IL1A TGFBR2 TP53BP1 IL4R HLA-DRA CDSN TBCC EGFL7 DYNLT3 DEFA1 ANXA11 TGM2 CLIP2 LY96 TPSD1 CNPY4 LILRB4 CD8A BTN3A2 PRSS53 B2M CA6 SCARB2 PON2 KCTD5 SEZ6L2 NT5C KIR2DL3 CTSO SLC51B FOLR2 CA12 ITGB2 FBLN2 PDGFRB CD207 VAMP8 KLRD1 SPON1 PTPRM MANSC4 IL18RAP CD7 HLA-A ALPI IL12RB2 KLK1 LGALS1 BST2 FLT4 IL17RB IL5RA GABARAP TRIM21 LRP1 RNASET2 MBL2 CD1C XCL1 GP1BA C2 HSD11B1 CLGN SFTPD PXN KLRF1 CCL19 TEK RARRES2 LILRA6 CIT SGSH TDP1 LRP11 CD86 BTN2A1 DDR1 AGRP TFF3 AMBP TNFRSF13B DRAXIN CFHR5 SLIT2 EPPK1 IFIT3 LRRC37A2 GZMB IL6R CCL20 STX8 PAMR1 ESR1 CD5 ICAM3 LAIR2 SPINT3 DAPK2 SPOCK1 PSG1 MSMB CCS GALNT3 HLA-E NOTCH2 IL33R KLB CSNK1D FAP PDIA5 HADH CDH5 AGER SUSD5 TSC1 CAPS ATP6V1G2 CSF2RB FN1 CLSTN2 C3 C1QA
